Paper: PMC3785079
Gene lists read by software from the paper's tables and supplementary files (Rummagene). Names were converted to human gene symbols, whatever the organism studied; row order is not kept.

Column: v1.xml-Table_3-Cell_type
Genes (9): LCN2, CXCL10, SOD2, CXCL1, IGF2, TNFAIP3, CX3CL1, TIMP1, IL6

Column: v1.xml-Table_4-Gene
Genes (5): TIMP1, IL6, CCL2, CXCL1, CXCL10

Column: v1.xml-Table_5-Gene
Genes (5): CX3CL1, IL6, CXCL1, CXCL10, CCL2
